Paper: PMC12997107
Source: Rummagene, which extracts columns of genes from supplementary tables. Genes are given as human symbols even where the study used another organism, and not in the table's order.

Column: v1.xml-Table_1-Gene
Genes (8): BLM, FANCA, GNAQ, KDR, KIAA1549, LTK, NCOR1, PMS1
